Paper: PMC3651326
Source: Rummagene, which extracts columns of genes from supplementary tables. Genes are given as human symbols even where the study used another organism, and not in the table's order.

Column: 1742-2094-10-53.nxml--Gene_symbol
Caption: and TaqMan Gene Expression Assays (Life Technologies): 5′-FAM-labeled probes and corresponding primer pairs (Table **2**)  Genes and gene expression assays analyzed in this studyENO2GAPDHGFAPHPRT1KLNFKB1TBPTNF
Genes (8): TBP KL ENO2 NFKB1 HPRT1 GAPDH GFAP TNF
